Gene lists read by software from the paper's tables and supplementary files (Rummagene). Names were converted to human gene symbols, whatever the organism studied; row order is not kept.

Genes (282): ABL2 ABLIM3 ABTB2 ADAMDEC1 ADM AIM2 AKT3 ALDH1A1 ALYREF AMPH ANGPTL1 ANKFY1 ANKRD22 APOL1 APOL2 APOL3 APOL6 AQP9 ARG2 ATF3 ATP10D B2M B4GALT5 BATF2 BCL3 BLVRA BLZF1 BMAL1 BST2 BUB1 C1S CASP7 CCDC92 CCL19 CCL2 CCL4 CCL5 CCL8 CCNA1 CCND3 CCR1 CD274 CD69 CD74 CD9 CDK17 CDK18 CES1 CFB CGAS CHMP5 CLEC4D CMTR1 CNP COMMD3 COXFA4L3 CREB3L3 CRP CRY1 CSRNP1 CTCFL CXCL10 CXCL9 DCP1A DDX3X DDX60 DHX58 DTX3L DYNLT1 EIF2AK2 ELF1 EPAS1 EPSTI1 ERLIN1 ETV6 EXT1 F3 FAM241A FBXO6 FCGR1A FFAR2 FLT1 FNDC3B FNDC4 FUT4 FZD5 G6PC1 GAK GALNT2 GBP2 GBP4 GBP5 GCA GCH1 GEM GJA4 GK GLIPR2 GMPR GPATCH11 GPX2 GTPBP1 GTPBP2 GZMB HEG1 HES4 HESX1 HLA-C HLA-F HLA-G HOXA10 HSH2D IDO1 IFI27 IFI35 IFI44L IFI6 IFIT1 IFIT2 IFIT3 IFIT5 IFITM1 IFITM3 IGFBP2 IL15 IL15RA IL17RB IL1RN IL6ST IMPA2 IRF1 IRF2 IRF7 IRF9 ISG15 ISG20 JADE2 JAK2 KIAA0040 LAMP3 LAP3 LEPR LGALS3 LGALS9 LGMN LIPA LMO2 LRG1 LY6E MAB21L2 MAFF MAP3K14 MAP3K5 MARCKS MASTL MAX MCL1 MCOLN2 MCUB MICB MKX MS4A4A MT1F MT1G MT1H MT1M MT1X MVB12B MX1 MX2 N4BP1 NAMPT NAPA NCF1 NDC80 NEURL3 NFIL3 NOD2 NOS2 NRN1 NT5C3A NUP50 OAS1 OAS2 OAS3 OASL ODC1 OGFR OPTN PABPC4 PADI2 PARP12 PDGFRL PHF11 PI4K2B PIM3 PLAAT4 PLEKHA4 PLIN2 PMAIP1 PML PNPT1 PPM1K PRAME PRKD2 PSMB8 PTMA PXK RAB27A RBCK1 RETREG1 RGS1 RNASE4 RNF213 RNF24 RPL22 RTCB RTP4 S100A8 SAA1 SAMD4A SAMHD1 SCO2 SECTM1 SERPINB9 SERPINE1 SERPING1 SLC15A3 SLC16A1 SLC25A30 SLFN5 SMAD3 SNN SOCS1 SOCS2 SP110 SPSB1 SPTLC2 SSBP3 ST3GAL4 STARD5 STAT1 STAT2 STEAP4 SUN2 TAGAP TAP1 TAP2 TBX3 TCF7L2 TDRD7 TENT5A TENT5C TFEC THBD TIMP1 TLK2 TLR3 TLR7 TMEM140 TMEM255A TMEM51 TNFAIP6 TREX1 TRIM21 TRIM25 TRIM34 TRIM5 TXNIP UBA7 UBE2L6 ULK4 UPP2 USP18 VAMP5 VEGFC WARS1 WHAMM YBX3 ZBTB21 ZC3HAV1 ZNF385B
Column: ppat.1008778.s008.xlsx-Supp_Table_S1_-_Curated_IRGs-Antiviral_ISGs_Nature_2014_Jan_30_505_7485_691-5_Nature_2011_Apr_28_472_7344_481-5
Caption: **S1 Table**  Complete curated list of published IRGs (4215 genes) we manually compiled and used throughout the study (including appropriate references).(XLSX)  Click here for additional data file

Genes (1271): AAMP ABCA1 ABI1 ABL1 ACAA1 ACAP1 ACE2 ACHE ACTB ACTG1 ACTR2 ACTR3 ADAD1 ADAM10 ADAM33 ADAR ADARB1 ADCY1 ADCY2 ADCY3 ADCY4 ADCY5 ADCY6 ADCY7 ADCY8 ADCY9 ADIPOQ ADRB2 AGER AGFG1 AGO1 AGO2 AGO3 AGO4 AGR2 AHSG AICDA AIM2 AIMP1 AIP AIRE AKAP10 AKIRIN2 AKNA AKT1 AKT1S1 ANGPT1 ANKRD17 ANO6 ANXA1 ANXA2 ANXA4 AP3B1 APCS APOA1 APOBEC3A APOBEC3B APOBEC3C APOBEC3D APOBEC3F APOBEC3G APOBEC3H APOH APOL1 AQP3 ARF6 ARG1 ARHGAP15 ARHGEF2 ARPC1A ARPC2 ARPC3 ARPC4 ARPC5 ARRB2 ART1 ASCC3 ATF1 ATF2 ATF3 ATF4 ATG12 ATG16L1 ATG5 ATG9A ATRIP AVP AXL B2M BAD BAIAP2 BCAR1 BCL10 BCL2 BCL2A1 BCL2L1 BCL3 BDKRB2 BECN1 BGN BID BIRC2 BIRC3 BIRC5 BMX BPI BPIFA1 BPIFB3 BRK1 BRS3 BST2 BTC BTK BTN3A1 BTN3A2 BTN3A3 C1QA C1QB C1QC C1QTNF3 C1R C1S C2 C3 C4A C4B C4BPA C4BPB C5 C5AR1 C5AR2 C6 C7 C8A C8B C8G C9 CACTIN CALCA CALCOCO2 CALM1 CALM2 CALM3 CAMK2A CAMK4 CAMKK2 CAMP CAPRIN1 CAPZA1 CAPZA2 CARD11 CARD16 CARD6 CARD9 CASP1 CASP10 CASP12 CASP4 CASP6 CASP7 CASP8 CASP9 CAV1 CBL CCDC88A CCL1 CCL17 CCL2 CCL5 CCNA2 CCNT1 CCR2 CCR3 CCR4 CCR6 CCR7 CD14 CD180 CD19 CD1D CD200 CD209 CD22 CD247 CD27 CD274 CD28 CD300A CD300E CD300LB CD300LF CD36 CD37 CD3G CD4 CD40 CD46 CD53 CD55 CD59 CD5L CD63 CD80 CD86 CD8A CDC42 CDK1 CDK6 CDK9 CDKN1A CDKN1B CDKN2A CEACAM1 CEACAM8 CEBPA CEBPB CEBPD CEBPE CFB CFD CFH CFI CFL1 CFLAR CFP CFTR CGAS CHID1 CHUK CISH CLEC10A CLEC4A CLEC4D CLEC4E CLEC4M CLEC5A CLEC6A CLEC7A CLEC9A CLTC CLU CMA1 CNOT4 CNOT8 CNPY3 COLEC12 COPS5 COPS8 CORO1A CORO2A COX5B CR1 CR2 CRCP CREB1 CREBBP CRISP3 CRK CRKL CRP CSF1 CSF1R CSF2RB CSK CTCF CTLA4 CTNNAL1 CTNNB1 CTSB CTSG CTSH CTSK CTSL CTSS CXCL10 CXCL11 CXCL12 CXCL14 CXCL2 CXCL8 CXCL9 CXCR1 CXCR2 CXCR3 CXCR4 CYBA CYBB CYFIP2 CYLD CYTIP DAB2IP DCD DCN DDIT3 DDOST DDX1 DDX21 DDX3X DDX41 DDX60 DEFA1 DEFA1B DEFA3 DEFA4 DEFA6 DEFB1 DEFB103B DEFB118 DEFB127 DEFB4A DEFB4B DHCR24 DHX33 DHX36 DHX58 DHX9 DLK1 DMBT1 DNM1L DOCK1 DOK3 DR1 DTX4 DUOX2 DUSP1 DUSP10 DUSP16 DUSP3 DUSP4 DUSP6 DUSP7 DYNC2I2 E2F1 E2F6 ECSIT EDIL3 EDN1 EFTUD2 EGF EGFR EGLN2 EGR1 EHMT2 EIF2AK2 EIF4E ELANE ELAVL1 ELF1 ELF4 ELK1 ELMO1 ELMO2 ELMOD2 ELOB ELOC ELP2 EP300 EPOR EPS8 ERAP1 ERBB2 ERBB3 ERBB4 ERBIN EREG ERN1 ETS1 F11 F12 F2RL1 F2RL2 F2RL3 FADD FANCC FBXO9 FBXW5 FCER1A FCER1G FCGR1A FCGR2A FCGR3A FCN1 FCN2 FCN3 FFAR2 FGF1 FGF10 FGF16 FGF18 FGF19 FGF2 FGF22 FGF23 FGF3 FGF4 FGF5 FGF6 FGF7 FGF8 FGF9 FGFR1 FGFR2 FGFR3 FGFR4 FGR FLI1 FLT4 FOS FOXA1 FOXA2 FOXO1 FOXO3 FOXO4 FPR1 FPR2 FREM1 FRS2 FSTL1 FXR1 FYN FZD1 G3BP1 GAB1 GAB2 GAS6 GATA3 GATA4 GATA6 GBP2 GJA1 GLI1 GLRX GNAI2 GNAI3 GNB2 GOPC GP2 GPER1 GPR33 GPSM1 GRB2 GRK2 GRK5 GRN GSDMA GSDMB GSK3A GSK3B GSTM1 GSTP1 GZMM HACE1 HAMP HAVCR2 HBEGF HCK HDAC1 HDAC11 HDAC2 HERC5 HIF1A HIF1AN HLA-B HLA-C HLA-DQB1 HMGB1 HMGB2 HMGB3 HMGN2 HMOX1 HNRNPL HOXA9 HRAS HRG HRH4 HSF1 HSP90AA1 HSP90AB1 HSP90B1 HSPA14 HSPA1A HSPBP1 HSPD1 ICAM1 IDO1 IFI16 IFI6 IFIH1 IFIT1 IFIT2 IFIT3 IFIT5 IFITM1 IFITM3 IFNA1 IFNA10 IFNA13 IFNA14 IFNA16 IFNA17 IFNA2 IFNA21 IFNA4 IFNA5 IFNA6 IFNA7 IFNA8 IFNAR1 IFNAR2 IFNB1 IFNE IFNG IFNGR1 IFNGR2 IFNK IFNL1 IFNL2 IFNL3 IFNW1 IFRD1 IGF1 IGF1R IGLL5 IKBKB IKBKE IKBKG IL10 IL12A IL12B IL13 IL13RA1 IL15 IL17A IL17C IL17F IL18 IL18R1 IL19 IL1A IL1B IL1R1 IL1R2 IL1RAP IL1RAPL1 IL2 IL21 IL22 IL22RA2 IL23A IL25 IL27 IL2RB IL2RG IL31 IL32 IL33 IL33R IL34 IL36R IL37 IL3RA IL4 IL4R IL6ST IL9 IL9R ILF3 IMPDH2 ING4 INPP5D INSIG1 IP6K1 IPO7 IRAK1 IRAK1BP1 IRAK2 IRAK3 IRAK4 IRF1 IRF2 IRF2BP1 IRF3 IRF4 IRF5 IRF6 IRF7 IRF8 IRF9 IRGM IRS1 IRS2 ISG15 ISG20 ITCH ITGA3 ITGAM ITGAV ITGAX ITGB1 ITGB2 ITGB3 ITGB5 ITK ITPR1 ITPR2 ITPR3 JAK1 JAK2 JAK3 JAM3 JCHAIN JUN KAT2B KCNIP4 KDM1A KHSRP KIR3DL2 KITLG KL KLB KLK1 KLRC2 KLRD1 KLRG1 KLRK1 KPNA1 KRAS LAIR1 LAT LAT2 LBP LCK LCN2 LCP2 LEP LGALS1 LGALS2 LGALS3 LGALS4 LGALS8 LGALS9 LGMN LGR4 LILRA2 LILRA4 LILRA5 LILRB3 LIMK1 LPCAT2 LPP LRRFIP1 LRRFIP2 LRRK2 LST1 LTB4R LTBR LY86 LY9 LY96 LYN LZTS1 MAFB MALT1 MAP1LC3C MAP2K1 MAP2K2 MAP2K3 MAP2K4 MAP2K6 MAP2K7 MAP3K1 MAP3K12 MAP3K14 MAP3K3 MAP3K4 MAP3K5 MAP3K7 MAP3K8 MAP4K2 MAPK10 MAPK11 MAPK14 MAPK3 MAPK7 MAPK8 MAPK9 MAPKAP1 MAPKAPK2 MAPKAPK3 MARCO MASP1 MASP2 MAVS MBL2 MDM2 MEF2A MEF2C MEFV MERTK MFF MFN1 MFN2 MICA MID1 MID2 MIF MKNK1 MLST8 MMP7 MMP8 MMP9 MOV10 MR1 MRE11 MRGPRX2 MS4A2 MS4A8 MST1R MTA1 MTOR MUC1 MUL1 MX1 MX2 MYC MYD88 MYH2 MYH9 MYO10 MYO1C NAIP NAMPT NCF1 NCF2 NCK1 NCKAP1 NCKAP1L NCKIPSD NCR2 NDUFA13 NEU1 NFAT5 NFATC1 NFATC2 NFATC3 NFATC4 NFE2L2 NFIL3 NFKB2 NFKBIA NFKBIB NFKBIE NFKBIZ NKIRAS1 NKIRAS2 NLRC4 NLRC5 NLRP1 NLRP10 NLRP11 NLRP12 NLRP13 NLRP2 NLRP3 NLRP4 NLRP5 NLRP6 NLRP7 NLRP8 NLRP9 NLRX1 NOD1 NOD2 NOS2 NOTCH1 NOX1 NOX4 NOXA1 NR1H3 NR1H4 NR3C1 NR4A1 NR4A3 NRAS NRG1 NRG2 NRG4 NRIP1 NRROS NTN1 NUMBL NUP153 NUP214 NXN OAS1 OAS2 OAS3 OLFM4 OPTN ORMDL3 OTUB1 OTUB2 OTUD5 OTULIN P2RX7 P2RY14 PACSIN1 PADI4 PAK1 PAK2 PALM3 PANX1 PARD3 PCBP1 PCBP2 PDCD1 PDCD1LG2 PDE12 PDE1A PDE1B PDE1C PDGFA PDGFB PDGFRA PDGFRB PDPK1 PELI1 PELI2 PELI3 PGLYRP1 PGLYRP2 PGLYRP3 PGLYRP4 PHLPP1 PHLPP2 PIAS1 PIAS2 PIAS3 PIAS4 PIK3AP1 PIK3C3 PIK3CA PIK3CB PIK3CD PIK3CG PIK3R1 PIK3R2 PIK3R4 PIN1 PKLR PKN1 PLA2G2A PLA2G4A PLA2G6 PLAUR PLCG1 PLCG2 PLCL1 PLD2 PLEC PLG PLK1 PLPP4 PLSCR1 PLTP PLXNA4 PMAIP1 POLR1C POLR1D POLR2E POLR2H POLR2K POLR2L POLR3A POLR3B POLR3C POLR3E POLR3F POLR3G POLR3GL POLR3H POLR3K POSTN PPARG PPARGC1A PPARGC1B PPIA PPP1CA PPP1CC PPP2R5D PPP3CA PPP3CB PPP3R1 PPP4C PQBP1 PRKACA PRKACB PRKACG PRKAR1A PRKAR2A PRKAR2B PRKCA PRKCD PRKCE PRKCG PRKCQ PRKCSH PRKD1 PRKDC PRKN PRKRA PRKX PRMT1 PROCR PROS1 PRSS3 PRTN3 PSMA7 PSTPIP1 PTAFR PTCH1 PTEN PTGES PTGES2 PTGS2 PTK2 PTK2B PTMA PTPN11 PTPN2 PTPN6 PTPRC PTX3 PURA PYCARD PYDC1 RAB11A RAC1 RAC2 RACK1 RAD21 RAD23A RAF1 RAG1 RANBP9 RARRES2 RASGEF1B RASGRP1 RB1 RBCK1 RCAN1 RCOR1 REL RELA RELB REST RETNLB RFTN1 RGMB RGS2 RHBDF2 RICTOR RIGI RIPK1 RIPK2 RIPK3 RNASE3 RNASE7 RNASEL RNF125 RNF135 RNF31 RNF41 RNF5 RORA RPL19 RPS19 RPS27A RPS6KA1 RPS6KA2 RPS6KA3 RPS6KA4 RPS6KA5 RPS6KB2 RSAD2 RUBCN RUNX3 RUSC1 RXRA S100A10 S100A12 S100A7 S100A8 S100A9 S100B SAA1 SAMHD1 SARM1 SCAMP5 SCARB1 SCARF1 SCGB3A2 SCN5A SDC4 SDHAF4 SEBOX SELE SELENOK SENP2 SERPINB9 SERPINE1 SERPING1 SFTPA1 SFTPA2 SFTPD SH2D1A SHARPIN SHC1 SIAH1 SIAH2 SIGIRR SIGLEC1 SIGLEC10 SIGLEC11 SIGLEC14 SIGLEC15 SIGLEC5 SIGLEC6 SIGLEC7 SIGLEC8 SIGLEC9 SIKE1 SIRPA SIRPB1 SIRT1 SIRT2 SIVA1 SLAMF1 SLAMF6 SLAMF7 SLAMF8 SLAMF9 SLC15A4 SLC22A3 SLC25A46 SLC2A11 SLX4 SMAD3 SMAD4 SMAD6 SMAD7 SMAP2 SMARCA2 SMARCE1 SNAP23 SNCA SNX27 SOCS1 SOCS2 SOCS3 SOCS5 SOCS6 SOS1 SPHK1 SPI1 SPINK5 SPON2 SQSTM1 SRC SREBF1 SREBF2 SRPK1 SRPK2 SSC5D STAP2 STAT1 STAT2 STAT3 STAT4 STAT5A STAT5B STAT6 STIM1 STING1 STUB1 SUGT1 SWAP70 SYK SYP TAB1 TAB2 TAB3 TANK TBK1 TBKBP1 TCF4 TECPR1 TGFB1 THBS1 THEM4 THRB TICAM1 TICAM2 TIFA TIPE2 TIRAP TKFC TLR1 TLR10 TLR2 TLR3 TLR4 TLR5 TLR7 TLR8 TLR9 TMED7 TNF TNFAIP3 TNFRSF12A TNFRSF18 TNFRSF1A TNFRSF1B TNFRSF9 TNFSF10 TNFSF11 TNFSF9 TNIP1 TNIP3 TNK1 TNRC6A TNRC6B TNRC6C TOLLIP TOMM70 TP53 TP63 TP73 TPP2 TPSB2 TPST1 TPT1 TRADD TRAF1 TRAF2 TRAF3 TRAF5 TRAF6 TRAFD1 TRAIP TRAT1 TREM1 TREM2 TREML1 TREML2 TREX1 TRIB2 TRIB3 TRIM10 TRIM11 TRIM13 TRIM14 TRIM15 TRIM21 TRIM22 TRIM23 TRIM24 TRIM25 TRIM26 TRIM27 TRIM28 TRIM31 TRIM32 TRIM35 TRIM36 TRIM37 TRIM38 TRIM42 TRIM45 TRIM47 TRIM49 TRIM5 TRIM50 TRIM55 TRIM56 TRIM58 TRIM6 TRIM60 TRIM61 TRIM62 TRIM63 TRIM65 TRIM66 TRIM67 TRIM7 TRIM71 TRIM8 TRIM9 TRPM2 TRPV2 TSC1 TSC2 TSC22D3 TTC6 TUFM TXN TXNIP TYK2 TYRO3 TYROBP UBA52 UBA7 UBB UBC UBD UBE2D1 UBE2D2 UBE2D3 UBE2L6 UBE2N UBE2V1 UBE2V2 UBE2W UBQLN1 UCHL1 UCP2 ULK1 UNC5CL UNC93B1 USP17L11 USP2 USP4 USP7 VASP VAV1 VAV2 VAV3 VEGFA VEGFC VENTX VLDLR VNN1 VPS45 WAS WASF2 WASL WDR62 WFDC12 WIPF1 WIPF2 WIPF3 WNT2B WNT3A WNT9B XBP1 XDH XIAP XRCC5 XRCC6 YES1 YWHAB YWHAE YY1 ZBP1 ZBTB1 ZBTB16 ZC3H12A ZC3HAV1 ZFPM1 ZFPM2 ZMYND11
Column: ppat.1008778.s008.xlsx-Supp_Table_S1_-_Curated_IRGs-InnateDB-human_https_www_innatedb_com_annotatedGenes_do_type_innatedb
Caption: **S1 Table**  Complete curated list of published IRGs (4215 genes) we manually compiled and used throughout the study (including appropriate references).(XLSX)  Click here for additional data file

Genes (2224): A2ML1 AADAC AASS ABCA10 ABCA12 ABCA3 ABCA8 ABCC12 ABCC4 ABCC8 ABCG5 ABCG8 ABHD12B ABLIM2 ABLIM3 ABTB1 ABTB3 ACAA2 ACADL ACADM ACBD7 ACE2 ACHE ACKR1 ACOX2 ACP4 ACP7 ACRBP ACSL6 ACTA1 ACTG2 ACTL8 ACTRT3 ACY1 ADAM23 ADAM28 ADAM33 ADAMDEC1 ADAMTS15 ADAMTS16 ADAMTS17 ADAMTS19 ADAMTS3 ADAMTS9 ADAMTSL1 ADAMTSL4 ADAMTSL5 ADCY2 ADCYAP1R1 ADGRA1 ADGRB2 ADGRB3 ADGRE3 ADGRG2 ADGRG3 ADGRG4 ADGRL2 ADGRL3 ADH1A ADIRF ADM ADM2 ADRA1D ADRA2A ADRA2C ADSS1 AFAP1L2 AFF3 AFP AGPAT4 AGTR1 AGXT AHNAK2 AIF1L AIPL1 AK5 AK7 AK8 AKAP12 AKR1C4 AKR1E2 AKR7A3 AKR7L ALAS2 ALB ALDH1A1 ALDH1A2 ALDH3B1 ALDH3B2 ALDOB ALG10B ALOX15 ALPG ALPI ALPL ALPP ALS2CL AMBP AMELX AMH AMIGO1 AMOT AMPH ANGPTL1 ANGPTL4 ANK1 ANK2 ANKRD24 ANKRD31 ANKRD33 ANKRD40CL ANKRD45 ANKRD65 ANO5 ANO7 ANPEP AOX1 APCDD1 APCDD1L APLP1 APOA1 APOB APOBEC3H APOC1 APOC3 APOC4 APOE APOH APOL4 AQP12A AQP2 AQP3 AQP7 AQP9 AR ARC ARHGAP6 ARHGDIG ARHGEF10 ARHGEF26 ARHGEF4 ARID3C ARL14 ARMCX2 ARPP21 ARSI ART3 ARTN ARX ASAH2B ASAP3 ASB4 ASCL2 ASIC2 ASPG ASPNAT ASS1 ASXL3 ATAD3C ATF5 ATOH1 ATP1A3 ATP2A1 ATP2A3 ATP2B2 ATP2B3 ATP2C1 ATP2C2 ATP6V1B1 ATP6V1G2 ATP8A2 ATRNL1 B3GALNT1 B3GALT4 B3GNT8 B4GALNT1 B4GALNT2 B4GALNT4 BAALC BAAT BACH2 BAHCC1 BAIAP2 BAX BBOX1 BCAS4 BCHE BCL2L10 BDKRB1 BDKRB2 BDNF BEAN1 BEGAIN BEND5 BEND6 BEST2 BEST4 BEX1 BEX2 BEX5 BFSP1 BHLHE41 BHMT BIRC3 BMERB1 BMP3 BMP7 BMP8B BMPER BMPR1B BNIP3 BPIFA2 BPIFB4 BRINP3 BRME1 BRSK2 BST2 BTBD17 BTNL3 C11orf86 C12orf56 C12orf75 C14orf132 C16orf89 C17orf78 C19orf38 C1QA C1QB C1QTNF1 C1QTNF12 C1QTNF2 C1QTNF3 C1QTNF9 C1orf115 C2CD4B C3orf70 C4BPA C4BPB C4orf36 C4orf50 C5orf52 C5orf63 C6orf141 C6orf58 C7orf57 C8A C8G CA1 CA13 CA4 CA7 CA9 CABP1 CABP4 CACNA1C CACNA1G CACNA1H CACNA2D1 CACNA2D2 CACNA2D3 CACNA2D4 CACNB2 CACNB4 CACNG4 CACNG8 CADM2 CADM3 CADPS CALCA CALHM6 CALY CAMK2A CAMK2N1 CAMK2N2 CAMKV CAP2 CAPN13 CAPN14 CAPN9 CAPZA3 CARD14 CARTPT CASQ1 CATIP CATSPERZ CAV1 CAV2 CAVIN3 CAVIN4 CBARP CBFA2T3 CBS CBX2 CBY2 CCDC110 CCDC136 CCDC148 CCDC160 CCDC169-SOHLH2 CCDC178 CCDC198 CCDC33 CCDC60 CCDC74A CCDC74B CCDC78 CCDC85A CCIN CCK CCKBR CCL20 CCL25 CCL28 CCL5 CCL7 CCN6 CCNE1 CCNI2 CCNJL CCNP CCR3 CCR5 CCSER1 CD109 CD177 CD2 CD22 CD244 CD274 CD300E CD38 CD3D CD3G CD40 CD55 CD74 CD8A CD8B CDCA7L CDH15 CDH16 CDH17 CDH19 CDH22 CDH23 CDHR1 CDHR2 CDHR5 CDIP1 CDKL1 CDKN1C CDKN2A CDSN CDX1 CDX2 CEACAM20 CEACAM5 CEBPE CEL CELF4 CEP126 CEP15 CERK CERS4 CES1 CES2 CES3 CES4A CFAP20DC CFAP221 CFAP300 CFAP46 CFD CFTR CGA CGREF1 CH25H CHAT CHGA CHGB CHI3L2 CHP2 CHRM3 CHRNA3 CHRNB2 CHRNB4 CHST5 CHST6 CIART CIB2 CIDEC CIITA CILP CILP2 CIMAP2 CIMAP3 CIMIP2C CISD1 CITED1 CKB CKMT1A CKMT1B CKMT2 CLC CLCA1 CLCA2 CLCA4 CLCN1 CLCNKA CLDN11 CLDN14 CLDN15 CLDN2 CLDN23 CLDN3 CLDN6 CLEC2L CLEC3B CLEC4G CLEC9A CLGN CLIC6 CLMB CLMP CLPSL1 CLPSL2 CLRN3 CLSTN2 CLVS2 CMA1 CMTM2 CNDP1 CNFN CNGA1 CNGA4 CNIH3 CNN1 CNNM1 CNR1 CNR2 CNTFR CNTN2 CNTN3 CNTNAP3 CNTNAP3B COCH COL12A1 COL17A1 COL20A1 COL21A1 COL22A1 COL24A1 COL3A1 COL4A4 COL7A1 COL9A3 COLEC12 COX6B2 COXFA4L2 CPA4 CPA6 CPLANE1 CPNE6 CPT1C CPXM1 CR2 CRABP1 CRABP2 CRACR2A CRAT CRCT1 CREB3L1 CRHR2 CRIP3 CRISPLD1 CRMP1 CRNN CRP CRTAM CRYAB CRYBA2 CRYM CSAG1 CSAG2 CSAG3 CSDC2 CSF2 CSMD2 CSPG5 CSRNP3 CST5 CST6 CT83 CTF1 CTH CTNNA3 CTNND2 CTSC CTSF CTSG CTSW CTTNBP2 CTXN1 CWH43 CX3CL1 CXCL10 CXCL11 CXCL12 CXCL8 CXCL9 CXCR1 CXCR2 CXCR6 CXorf65 CYP17A1 CYP19A1 CYP27C1 CYP2B6 CYP2D6 CYP2E1 CYP2W1 CYP3A4 CYP46A1 CYP4F2 CYSLTR2 CYTL1 DACH1 DACT2 DAPL1 DBN1 DBNDD1 DCANP1 DCDC2 DCHS2 DCLK1 DCN DDB2 DDIT4L DDX4 DEFA5 DEFB1 DEPDC7 DES DGKI DHRS11 DHRS2 DIO1 DIO3 DIRAS1 DIRAS3 DISP2 DISP3 DKK4 DKKL1 DLG2 DLK2 DLL3 DLX3 DLX4 DLX5 DLX6 DMGDH DMRTA1 DMRTA2 DNA2 DNAAF11 DNAH11 DNAJA4 DNAJB5 DNAJC5B DNAJC6 DNER DNM1 DOCK3 DPEP1 DPP4 DPYSL3 DRC1 DRC12 DRD1 DRD2 DRGX DRP2 DSC2 DSC3 DSEL DSG1 DSG3 DSG4 DST DTNA DUOX1 DUOX2 DUOXA1 DUOXA2 DUSP23 DUSP5 DUSP9 DYNAP DYNC1I1 DZIP1L ECHDC2 ECHDC3 EDN3 EEF1A2 EFCC1 EFNB3 EFR3B EFS EGR3 EGR4 ELANE ELF5 ELFN2 ELOVL4 EMID1 EML1 EMX1 EN2 ENAM ENC1 ENDOU ENPP5 ENTPD3 ENTPD8 ENTREP2 EPDR1 EPHA3 EPHA7 EPHA8 EPHB1 EPHX3 EPHX4 ERBB2 EREG ERFE ERICH4 ERICH5 ERN2 ERO1B ERVFRD-1 ERVH48-1 ERVMER34-1 ESPN ESPNL ESYT3 ETNK2 ETV1 EVA1A EVX1 EYA1 EYA4 F10 F11 F12 F13A1 F2 F7 FABP1 FABP2 FABP7 FADS1 FADS6 FAH FAIM FAM131B FAM131C FAM135B FAM13C FAM153A FAM163A FAM167A FAM171A2 FAM174A FAM174B FAM177B FAM222A FAM234B FAM25A FAM3B FAM3D FAM43B FAM50B FAM78B FAM86B1 FAM90A1 FAS FASLG FAT4 FAXC FAXDC2 FBLN1 FBP2 FBXL16 FBXL2 FBXO2 FBXO27 FBXO32 FBXO41 FBXO44 FBXW10 FCAMR FCAR FCER1A FCER2 FCGR3B FCN1 FCRL6 FDCSP FER1L5 FER1L6 FEV FEZ1 FEZF1 FFAR2 FFAR4 FGA FGB FGF10 FGF18 FGF19 FGF2 FGF22 FGF3 FGF7 FGFBP1 FGG FGL1 FIBCD1 FILIP1 FKBP10 FKBP1B FLNC FLRT2 FMO5 FN3K FNDC10 FNDC11 FNDC4 FOLR3 FOSL1 FOXB1 FOXD1 FOXD3 FOXE3 FOXF2 FOXJ1 FOXL2 FOXL2NB FOXP2 FPR1 FPR2 FREM1 FRMD1 FRMD5 FRMD6 FRMPD1 FRMPD3 FSIP2 FSTL4 FSTL5 FTCD FUOM FUT3 FUT6 FXYD4 FYB2 FZD10 FZD9 G0S2 GABBR1 GABRA2 GABRB2 GABRB3 GABRE GABRG2 GABRQ GABRR1 GAD1 GAL GAL3ST2 GALNT13 GALNT14 GALNT15 GALNT3 GALNT8 GALNTL6 GAP43 GAPT GARIN5B GAS2 GAS2L2 GAST GATM GBP5 GBP6 GBP7 GC GCG GCGR GCK GCNT3 GDPD2 GDPD3 GFI1B GFRA1 GFRA3 GGACT GGT6 GHR GHRHR GJB6 GJB7 GLB1L2 GLDN GLI3 GLIS1 GLIS3 GLOD5 GLP1R GNA14 GNAI1 GNAL GNAO1 GNE GNG4 GNGT1 GNLY GOLGA8B GOLPH3 GOLT1A GP1BB GPA33 GPC1 GPC3 GPC4 GPER1 GPM6B GPR153 GPR158 GPR162 GPR171 GPR173 GPR22 GPR25 GPR27 GPR31 GPR37 GPR37L1 GPR63 GPR87 GPRC5B GPRIN1 GPSM1 GPT GPX3 GRAMD2A GRB14 GRB7 GREB1 GREB1L GREM2 GRIA3 GRID2IP GRIK2 GRIN2A GRIN2D GRIP1 GSDMC GUCA2A GUCA2B GUCY2C GXYLT2 GZMA GZMB GZMH GZMM H2AC25 H2BC11 H2BC12 H2BC18 H3C1 H3C2 HABP2 HAP1 HAPLN2 HAPLN3 HAPLN4 HAVCR1 HBA1 HBA2 HBB HCAR2 HCAR3 HCN2 HCN4 HDAC9 HEATR9 HEPACAM2 HEPH HES2 HES4 HES5 HES6 HGF HLA-DOA HLA-DPA1 HLA-DPB1 HLA-DQB2 HLA-DRB5 HMCN1 HMCN2 HMGA2 HMGCLL1 HMGCS2 HMX3 HOMER2 HOXA10 HOXA11 HOXA13 HOXA2 HOXA4 HOXA5 HOXA6 HOXA7 HOXA9 HOXB3 HOXB5 HOXB6 HOXC10 HOXC11 HOXC12 HOXC4 HOXC5 HOXC8 HOXD1 HOXD10 HPCAL4 HPN HRH1 HS3ST6 HS6ST2 HS6ST3 HSD17B12 HSD17B13 HSPA1A HSPA1L HSPB8 HSPH1 HTR1D HTR2A HTR2C HYAL1 HYCC1 HYLS1 IDH2 IDO1 IER3 IFNE IFNG IFNL1 IFNL2 IFNL3 IFNLR1 IGDCC4 IGF1 IGF2 IGF2BP1 IGFALS IGFBP1 IGFBP2 IGFBP4 IGFBP5 IGFL1 IGFL2 IGL IGLL5 IGSF1 IGSF10 IGSF11 IGSF21 IGSF23 IL11 IL13RA2 IL17C IL17RD IL17REL IL1B IL21 IL24 IL36B IL36R IL6 IL6R IL9R ILDR2 INA INHA INSL4 INSM1 INSYN1 IRAK2 IRAK3 IRS2 IRX5 ISM2 ISX ISYNA1 ITGA5 ITGA7 ITGAD ITGAE ITIH1 ITIH2 ITLN1 ITLN2 ITPRID1 JAG2 JAK2 JAKMIP1 JPH1 JPH3 KANK4 KAZN KBTBD11 KBTBD12 KCNA1 KCNA6 KCNB1 KCNB2 KCNF1 KCNG1 KCNG3 KCNH1 KCNH2 KCNH3 KCNH6 KCNH8 KCNIP3 KCNJ10 KCNJ15 KCNJ18 KCNK15 KCNK16 KCNK17 KCNK2 KCNK3 KCNK4 KCNK6 KCNK9 KCNMB2 KCNQ4 KCNS1 KCNT1 KEL KERA KHDRBS3 KIAA0408 KIAA1549L KIAA1614 KIAA2012 KIF12 KIF1A KIF26A KIF26B KIF5A KIF6 KIF7 KIR2DL2 KIR3DL2 KIRREL2 KISS1 KISS1R KL KLB KLF14 KLF17 KLF2 KLF7 KLF8 KLHL32 KLHL35 KLHL38 KLHL41 KLK1 KLK10 KLK11 KLK12 KLK13 KLK15 KLK7 KLRC1 KLRC2 KLRC4 KLRD1 KLRG2 KLRK1 KNDC1 KNG1 KREMEN2 KRT17 KRT20 KRT24 KRT4 KRT5 KRT6A KRT7 KRTAP4-1 KRTAP5-5 KSR2 L1CAM LAG3 LAMC3 LAMP5 LANCL3 LAP3 LARP6 LCN10 LCN15 LDB3 LDHD LDLRAD1 LDLRAD3 LDOC1 LEFTY1 LEMD1 LEPR LGALS9B LGALS9C LGI2 LGI3 LGR6 LHCGR LHFPL1 LHFPL4 LHX2 LINGO1 LINGO4 LIPE LIPF LIPN LMF1 LMO3 LMX1B LONRF3 LOXL4 LPA LPAR1 LPAR3 LPCAT1 LPCAT2 LRAT LRATD1 LRFN2 LRFN5 LRP4 LRRC17 LRRC18 LRRC2 LRRC4 LRRC43 LRRC49 LRRC55 LRRC66 LRRC7 LRRC73 LRRC75B LRRC8E LRRIQ4 LRRN1 LRRN4 LRRN4CL LRRTM1 LSAMP LTF LTK LVRN LXN LY6D LY6K LYNX1 LYVE1 M1AP MAB21L1 MAB21L3 MAEL MAFA MAGEA1 MAGEA12 MAGEA2 MAGEA4 MAGEL2 MAGI2 MAGIX MAL MALL MALRD1 MAMDC2 MAOA MAP10 MAP1A MAP1B MAP1LC3A MAP2K6 MAP6D1 MAP7D2 MAPK10 MAPK15 MAPK4 MAPK8IP1 MAPK8IP2 MAPRE3 MAPT MASP1 MAT1A MATN2 MBOAT2 MC5R MCC MCEMP1 MCOLN3 MDM2 ME1 MEDAG MEGF10 MEOX1 MEOX2 MEP1A MEP1B MESP1 MESP2 METRN METTL27 MFAP2 MFAP3L MFAP4 MFSD6L MGAT5B MGLL MIA MIB2 MICAL2 MID2 MIEN1 MIMS2 MIOX MKX MLIP MLLT11 MLNR MLXIPL MLYCD MME MMP13 MMP17 MMP2 MMP3 MMP8 MMRN1 MNS1 MOCS1 MOGAT1 MOGAT2 MORC1 MORN5 MPV17L MRGPRE MRGPRF MROH6 MS4A1 MS4A10 MS4A15 MSH4 MSI1 MSRA MSRB3 MSX1 MSX2 MT1F MT1G MT1H MT1M MT1X MTCL2 MTCL3 MTNR1A MTSS1 MTURN MUC12 MUC13 MUC15 MUC17 MUC2 MUC20 MUC3A MUC4 MUC6 MUSK MXRA7 MYADML2 MYBPC1 MYBPC2 MYBPC3 MYBPHL MYCL MYEF2 MYL9 MYLK4 MYO18B MYO3A MYO3B MYO7B MYOCD MYOM1 MYOZ3 MYRIP MYT1 MYT1L NAALADL1 NACAD NAGS NALF1 NALF2 NANOS3 NAP1L2 NAP1L3 NAT2 NAT8 NBEA NCAM1 NCCRP1 NCR1 NDNF NDP NDRG1 NDRG4 NEB NEBL NECAB1 NECAB2 NEFL NEFM NEGR1 NETO2 NEU4 NEURL1 NEURL1B NEURL3 NEUROD1 NEUROD2 NEUROG3 NFE2 NHLH2 NHLRC1 NIBAN3 NICOL1 NINL NIPAL4 NKAIN1 NKAIN3 NKAIN4 NKD2 NKG7 NKX2-2 NKX2-5 NKX3-1 NKX3-2 NKX6-2 NKX6-3 NLGN4X NLRP11 NLRP6 NLRP9 NMB NMNAT2 NMNAT3 NMU NMUR2 NNAT NOG NOL3 NOS1 NOTUM NOVA1 NOX1 NOX5 NPM2 NPNT NPPC NPR3 NPTXR NPW NPY NR1I2 NR2E1 NR3C2 NR4A2 NRAP NRCAM NRG2 NRG4 NRIP3 NRN1 NRXN1 NSG2 NSMF NTF3 NTN3 NTNG1 NTSR1 NUAK2 NUDT10 NUDT11 NWD1 NWD2 NXPE2 NXPH4 NYAP1 NYAP2 OASL OBSL1 OCA2 OGN OLFM1 OLFM2 OLIG1 OLIG2 OOEP OPCML OPRD1 OR2B6 OR7D2 ORM1 ORMDL3 OSBP2 OSBPL6 OSM OTOP2 OTOP3 OTUB2 OTULINL OVOL1 OXGR1 OXT P2RY2 PADI4 PAH PAK6 PALM3 PALMD PANX2 PAOX PAPPA PAPPA2 PAQR5 PAQR6 PARD6G PARM1 PAX4 PAX5 PAX6 PAX9 PC PCBP3 PCDH11X PCDH19 PCDH20 PCDH9 PCDHAC2 PCDHB11 PCDHB2 PCDHB3 PCDHB6 PCK1 PCLAF PCLO PCOLCE PCP4 PCP4L1 PCSK1 PCSK1N PCSK6 PDE10A PDE4A PDE4C PDE7B PDE9A PDGFRL PDIA2 PDLIM4 PDPN PDZK1 PDZRN3 PEG10 PEG3 PENK PERP PEX11A PF4 PFKFB4 PFN2 PGA3 PGBD5 PGM5 PHACTR3 PHGDH PHGR1 PHOX2B PHYH PHYHIPL PI15 PIANP PIERCE1 PIP4P2 PIRT PITX2 PIWIL1 PKDREJ PKIA PKIB PKN3 PKP1 PLA1A PLA2G12B PLA2G2D PLA2G4D PLA2G4F PLA2R1 PLAAT1 PLAAT4 PLAC8 PLCB1 PLCD1 PLCH1 PLCH2 PLCXD1 PLCXD3 PLCZ1 PLIN2 PLPP4 PLPPR1 PLSCR2 PLSCR4 PLXNA4 PLXNB3 PNCK PNMA6A PNMT PNPLA1 PODXL2 POLQ POPDC1 POPDC3 POTEE POTEF POU2AF2 POU2AF3 POU4F1 POU5F1 POU6F2 PPARA PPFIA2 PPIC PPM1J PPP1R12B PPP1R14C PPP1R14D PPP1R1A PPP1R1B PPP1R3C PPP1R3G PPP2R2C PRAC2 PRAME PRDM5 PRF1 PRICKLE1 PRKAA2 PRKCG PRKCQ PRLR PRMT6 PRMT8 PROC PRODH PROK2 PROS1 PRPH PRPH2 PRR18 PRR22 PRRG3 PRRT4 PRRX2 PRSS1 PRSS21 PRSS33 PRSS41 PRSS50 PRSS55 PRUNE2 PRXL2A PSD PSD2 PSORS1C2 PTAFR PTGER3 PTGR1 PTGS2 PTHLH PTK6 PTPN13 PTPN22 PTPRN PTPRN2 PTPRT PTPRU PURG PWWP3B PXYLP1 PYGL PYGO1 QPRT RAB15 RAB26 RAB34 RAB36 RAB3B RAB3C RAB6B RAC3 RAET1E RAG1 RALYL RANBP17 RARRES1 RASA3 RASA4 RASD1 RASGEF1A RASSF8 RBFOX3 RBM11 RBM20 RBM24 RBP2 RBP3 RBP4 RBPMS2 RCL1 RCOR2 RDH12 RDH8 REC8 REEP1 REEP6 REG1B REG3A REG4 RELN REP15 RERG RERGL RET RETN RETNLB RFX6 RGMB RGN RGS11 RGS14 RGS20 RGS22 RGS4 RGS6 RGS7 RHBDL1 RHBDL3 RHBG RHCG RHOBTB3 RHOD RHOF RIBC2 RIMBP2 RIMKLA RIMS4 RIPK3 RIPPLY3 RNASE7 RND2 RNF133 RNF144A RNF186 RNF208 RNF39 ROBO2 RORC RP1L1 RPRM RPS6KA6 RSPH9 RSPO4 RTBDN RTL5 RTL8B RUBCNL RUFY4 RUNDC3A RXFP4 RXRG RYR3 S100A12 S100A16 S100A5 S100A7 S100A8 S100A9 SACK1A SACS SALL2 SARM1 SATB1 SATB2 SAXO2 SBK1 SBK3 SCAND3 SCARA3 SCARA5 SCD5 SCG2 SCG3 SCG5 SCGB1A1 SCGB2A1 SCGB3A1 SCIN SCML4 SCN11A SCN2A SCN2B SCN3B SCN4B SCN5A SCN7A SCN9A SCNN1A SCNN1B SCRG1 SCRN1 SCUBE2 SDK1 SDK2 SEC14L6 SELE SELP SEMA3D SEMA6A SEMA6C SEMA6D SEMG2 SEPTIN4 SERP2 SERPINA5 SERPINB2 SERPINB3 SERPINB5 SERTAD4 SESN2 SESN3 SETD7 SEZ6L SFRP1 SFRP2 SFTPA2 SFTPD SGCD SGSM1 SH3PXD2A SHANK1 SHC3 SHC4 SHD SHF SHISA2 SHISA3 SHISA4 SHISA8 SHISAL1 SI SIDT1 SIGLEC8 SIPA1L2 SIRPG SIX2 SIX3 SLA2 SLAMF7 SLAMF9 SLC10A4 SLC11A1 SLC13A2 SLC13A3 SLC13A4 SLC13A5 SLC14A2 SLC15A1 SLC16A10 SLC16A11 SLC16A14 SLC16A2 SLC16A3 SLC16A7 SLC16A9 SLC17A7 SLC18A1 SLC18A3 SLC1A7 SLC22A15 SLC22A3 SLC22A31 SLC23A1 SLC24A3 SLC24A5 SLC25A21 SLC25A27 SLC25A34 SLC25A4 SLC25A48 SLC26A3 SLC26A9 SLC27A6 SLC28A3 SLC29A4 SLC2A12 SLC2A4 SLC30A10 SLC30A2 SLC34A2 SLC35D3 SLC35F3 SLC36A4 SLC38A3 SLC38A4 SLC39A4 SLC39A5 SLC3A1 SLC44A4 SLC46A1 SLC4A3 SLC51B SLC52A1 SLC5A12 SLC5A5 SLC5A7 SLC5A9 SLC60A1 SLC6A14 SLC6A20 SLC6A4 SLC6A7 SLC6A8 SLC7A14 SLC7A2 SLC7A4 SLC7A9 SLC8A2 SLC8A3 SLC9A7 SLC9B2 SLCO4C1 SLFN12L SLIT3 SLITRK3 SLITRK5 SLITRK6 SLURP1 SMAD9 SMC1B SMIM10 SMOC1 SMTNL2 SMYD1 SNAP25 SNCA SNCAIP SNED1 SNPH SNTA1 SNTG2 SOBP SOCS1 SORCS1 SORCS2 SOST SOWAHA SOX10 SOX14 SOX2 SOX30 SOX7 SP5 SP6 SPACA6 SPAG6 SPARCL1 SPATA6L SPDYC SPEF2 SPESP1 SPIB SPINK2 SPINK7 SPMIP6 SPOCK3 SPON1 SPP1 SPTB SPTBN5 SRMS SRPK3 SRPX SRRM3 SSBP2 SST SSTR1 SSTR5 SSUH2 ST6GALNAC2 ST8SIA2 ST8SIA3 ST8SIA5 STAC STARD4 STEAP4 STK32A STK32B STK32C STK33 STMN2 STMN3 STMN4 STPG3 STRIP2 STUM STXBP5L SUCNR1 SULF2 SULT1A2 SULT2A1 SULT4A1 SUSD2 SUSD4 SV2A SV2C SVOP SVOPL SYBU SYCE2 SYNE4 SYNM SYNPO2 SYNPO2L SYNPR SYT1 SYT12 SYT13 SYT17 SYT3 SYT4 SYT7 SYT8 TAAR1 TAC1 TACR1 TACR2 TAFA2 TAGLN TAGLN3 TANC2 TARP TAS2R38 TBX1 TBX10 TBX18 TBX21 TBX4 TCAP TCEA3 TCEAL5 TCEAL7 TCL1A TDRD5 TEKT5 TENM1 TENM2 TENT5B TEX19 TFAP2C TFAP2E TFCP2L1 TFF2 TFF3 TFPI2 TFR2 TGM1 TGM2 TGM3 TH THBD THEM5 THEMIS THNSL2 THRA THSD4 TIFAB TIMP4 TINCR TKTL1 TLCD5 TLL1 TLX1 TM4SF20 TM4SF4 TM4SF5 TM6SF2 TMC2 TMEM117 TMEM120B TMEM132B TMEM132C TMEM132D TMEM151A TMEM158 TMEM168 TMEM169 TMEM171 TMEM176A TMEM179 TMEM191B TMEM198 TMEM200A TMEM220 TMEM229A TMEM236 TMEM252 TMEM253 TMEM278 TMEM35A TMEM52 TMEM61 TMEM63C TMEM65 TMEM74 TMEM74B TMIE TMPRSS11D TMPRSS5 TMPRSS7 TMSB15A TNC TNFRSF10C TNFRSF11B TNFRSF19 TNFRSF6B TNFSF18 TNN TNNC1 TNNC2 TNR TNS4 TNXB TOGARAM2 TOR4A TOX TP73 TPBG TPD52L1 TPH1 TPM2 TPPP3 TPSG1 TRA TRAM1L1 TRB TRD TREM1 TREML2 TRH TRHDE TRIM10 TRIM2 TRIM24 TRIM54 TRIM7 TRIM72 TRIM9 TRMT9B TRNP1 TRPC4 TRPC7 TRPM2 TRPM5 TRPM6 TRPV4 TSLP TSPAN2 TSPAN7 TTC22 TTC36 TTC9B TTLL2 TTLL7 TTR TUB TUBA3E TUBAL3 TUBB2B TUBB4A TWIST2 TXNRD3 UBD UBXN10 UCHL1 UCN2 UCN3 UGT2A3 UGT2B17 ULBP1 ULBP2 ULBP3 ULK2 UNC13C UNC5CL UPK1B UPK3A USH1G USP2 VAT1L VAX2 VIP VIPR1 VIT VLDLR VN1R1 VNN1 VPS37D VRTN VSTM1 VSTM2L VWA2 VWA5A VWA5B1 VWA5B2 VWDE WARS1 WASF3 WDR17 WDR72 WDR97 WFDC12 WFDC2 WNK2 WNK4 WNT10A WNT10B WNT11 WNT16 WNT3A WNT4 WNT5A WNT5B WNT7B WSCD1 WWTR1 XCR1 XKR5 XKRX XPNPEP2 XYLT1 YBX2 ZBTB7C ZC2HC1C ZC3H12B ZCCHC12 ZCWPW2 ZDHHC15 ZDHHC22 ZFHX4 ZG16 ZG16B ZIC1 ZIC2 ZIC5 ZNF114 ZNF157 ZNF185 ZNF280A ZNF365 ZNF385C ZNF385D ZNF416 ZNF423 ZNF469 ZNF480 ZNF486 ZNF511 ZNF514 ZNF521 ZNF530 ZNF536 ZNF541 ZNF578 ZNF626 ZNF683 ZNF737 ZNF750 ZNF772 ZNF793 ZNF813 ZP3 ZSCAN31 ZXDA
Column: ppat.1008778.s009.xlsx-Supp_Table_S2_-_DE_DM_IRGs-DE_-_all_genes
Caption: Fig 1A, **S2 Table**  List of the differentially expressed (DE) all genes and IRGs (EBVaGC vs EBV-negative GC), as well as the differentially methylated (DM) IRGs.(XLSX)  Click here for additional data file

Genes (479): ABCC4 ABLIM3 ACHE ADM ADRA2A AFAP1L2 AHNAK2 AIPL1 ALB ALDH1A1 ALDH1A2 ALDOB ALPL AMBP AMELX AMH AMIGO1 AMOT AMPH ANGPTL1 ANGPTL4 ANK1 APLP1 APOA1 APOB APOC1 APOC3 APOE APOH AQP2 AQP3 AQP9 ARC ARHGDIG ARHGEF4 ASS1 ATF5 ATOH1 ATP2A1 ATP2C1 B3GALNT1 B4GALNT2 BAALC BAX BDKRB1 BDKRB2 BDNF BEX2 BIRC3 BMP3 BMP7 BMP8B BMPR1B BNIP3 BST2 C1QA C1QB C1QTNF1 C1QTNF2 C1QTNF3 C1QTNF9 C8A C8G CACNA1G CACNB4 CADPS CALCA CALY CARD14 CASQ1 CAV1 CBFA2T3 CCK CCL5 CCL7 CCNE1 CCR3 CCR5 CD109 CD177 CD2 CD300E CD38 CD3D CD3G CD8A CD8B CDHR1 CDHR2 CDHR5 CDKN1C CDKN2A CDSN CEACAM5 CEBPE CERK CES1 CFD CFTR CGREF1 CHRNB2 CIB2 CIDEC CIITA CITED1 CLCA2 CLDN2 CLDN3 CLDN6 CLSTN2 CMA1 CMTM2 CNR1 CNR2 CNTN2 CNTN3 CNTNAP3 COL12A1 COL20A1 COL21A1 COL24A1 COL3A1 COL7A1 COLEC12 CPXM1 CR2 CRIP3 CRNN CRP CRTAM CRYAB CSF2 CSRNP3 CTF1 CTNNA3 CTNND2 CTSC CTSF CTSG CTSW CX3CL1 CXCL8 CXCL9 CXCR6 CYTL1 DCHS2 DCN DEFA5 DEFB1 DGKI DHRS2 DNER DNM1 DOCK3 DPP4 DRD1 DRD2 DSG1 DSG3 DSG4 DST DUOX1 DUOX2 DUSP5 EDN3 EFS ELANE EPHA3 EPHA7 ERBB2 EREG ERN2 EVA1A EYA1 F2 F7 FAIM FAM3B FAM3D FAS FAT4 FCAMR FCAR FCER2 FCGR3B FCN1 FCRL6 FEZ1 FFAR2 FGA FGB FGG FKBP10 FKBP1B FLRT2 FNDC4 FOXD1 FOXD3 FOXJ1 FOXL2 FPR1 FPR2 FREM1 FUT3 GAD1 GAL GAP43 GAPT GAS2 GBP5 GCGR GHR GJB6 GLI3 GNAO1 GNE GNLY GP1BB GREM2 GRIK2 GRIN2A GZMA GZMB GZMH GZMM HABP2 HAPLN2 HAPLN3 HAPLN4 HBA1 HCAR2 HCAR3 HES4 HES5 HGF HLA-DOA HLA-DPA1 HLA-DPB1 HLA-DQB2 HLA-DRB5 HOXA10 HOXA13 HOXA5 HOXA7 HRH1 IDO1 IER3 IFNE IFNG IGF1 IGFALS IGFBP2 IGLL5 IGSF1 IL11 IL17C IL17RD IL1B IL6 ILDR2 INHA IRAK2 IRAK3 IRS2 ITGA5 ITGA7 ITGAD ITGAE ITIH1 JAG2 JAK2 JAKMIP1 KCNH8 KCNIP3 KEL KIR3DL2 KIRREL2 KLRC4 KLRK1 KNG1 KRT20 L1CAM LAG3 LAP3 LEFTY1 LGI3 LRP4 LRRC17 LSAMP LTK LY6D LY6K LYVE1 MAEL MAL MAP2K6 MASP1 MFAP4 MKX MLXIPL MMP3 MMRN1 MS4A1 MSX1 MSX2 MT1F MT1G MT1H MT1M MT1X MTSS1 MUC4 MYBPC1 NCAM1 NDRG1 NEFL NEUROD1 NFE2 NKD2 NKG7 NKX2-2 NKX2-5 NKX3-2 NLGN4X NOG NOL3 NOX1 NOX5 NPNT NRAP NRCAM NRN1 NRXN1 NTSR1 NUAK2 OASL OPCML ORM1 OSM OXT P2RY2 PAX4 PCDHB2 PCDHB3 PCDHB6 PCLO PCSK1 PDGFRL PDIA2 PDPN PEG10 PEG3 PERP PEX11A PF4 PGM5 PKN3 PKP1 PLA2R1 PLAAT4 POPDC1 POU4F1 PPARA PPIC PPP1R1A PRAME PRF1 PRKAA2 PRKCG PRKCQ PRLR PROC PRODH PROK2 PRPH2 PRUNE2 PTAFR PTGER3 PTGR1 PTGS2 PTPN13 PTPN22 PTPRN PTPRT PTPRU RAB26 RAB34 RAB3B RAB3C RAET1E RAG1 RBP4 REG3A RET RFX6 RIMS4 RIPK3 ROBO2 RSPH9 S100A7 S100A8 S100A9 SACS SATB1 SCARA5 SCG2 SCIN SCN2A SCRN1 SDK1 SDK2 SELE SELP SEMA3D SEMA6A SERPINB2 SFRP1 SFRP2 SFTPD SHF SIGLEC8 SIRPG SLA2 SLC11A1 SLC13A2 SLC13A3 SLIT3 SLURP1 SMAD9 SNAP25 SNCA SNPH SOCS1 SOX2 SOX7 SPIB SPP1 SRPX SST STEAP4 SYT1 SYT7 TAC1 TAFA2 TBX1 TBX21 TCL1A THBD THEMIS THRA TIMP4 TKTL1 TLX1 TMEM229A TNC TNN TNR TNS4 TNXB TOX TP73 TPBG TREM1 TREML2 TRIM72 TSLP TUB TWIST2 UBD UNC13C VNN1 WARS1 WNK2 WNK4 WNT4 WNT5A WNT5B WWTR1 XYLT1
Column: ppat.1008778.s009.xlsx-Supp_Table_S2_-_DE_DM_IRGs-DE_-_IRGs

Paper: PMC7473590
